Paper: PMC7502692
Gene lists read by software from the paper's tables and supplementary files (Rummagene). Names were converted to human gene symbols, whatever the organism studied; row order is not kept.

Column: bsr-40-bsr20201713.nxml--Gene
Caption: by Primer Premier 5.0 Software (PREMIER Biosoft, Palo Alto, U.S.A.) that are shown in **Table 1**  The primers of top ten hub genesGAPDHPTPRCLCKCDC20JUNCDK1KIF11EGFRVEGFAMAD2L1STAT1
Genes (11): CDK1, VEGFA, EGFR, PTPRC, KIF11, CDC20, LCK, GAPDH, JUN, MAD2L1, STAT1
